Paper: PMC5538554
Gene lists read by software from the paper's tables and supplementary files (Rummagene). Names were converted to human gene symbols, whatever the organism studied; row order is not kept.

Column: supp_gr.216150.116_Supplemental_Table_S6.xlsx-Sheet_1-Unnamed_4
Caption: Supplemental Material
Genes (1681): PDE1A, ZC3H8, CCL25, DPH6, TMED2, RAB3D, TMEM178A, RAB11FIP2, ZBTB37, ZNF7, NBPF1, MESD, ESYT3, CLDN11, H2AZ2, ZNF841, PATE2, CD46, IKBKG, SCAF8, TFPI, SLU7, GRB10, MLST8, AMPD3, SPATS2L, ZNF215, SPAG16, PHYKPL, NDUFAF6, CTCFL, NUP133, BKGD, FAM153A, TRPC7, SLFN11, GAK, ZNF81, C20orf202, RAC2, RALGPS1, NPAP1, UTP25, ZNF550, ITGAE, IRAG2, USP45, WWP1, SMAD2, PTPN11, MTR, DIAPH3, ARL6IP4, CFAP58, MRPS18C, SHC2, ACTR3, CMC1, MROH1, UST, SEPHS2, FBLN5, TRIML2, SPMIP9, COL6A2, KRABD4, ZSCAN30, MED28, ZNF772, SETD4, ZNF397, ZNF677, DCLRE1C, ADAM10, C1orf146, AKAP13, PLCG2, CEBPZ, UQCC6, RPS9, PVR, CCDC190, ANXA11, IDH3A, GLT1D1, CACNA1A, CIITA, FAM227B, MGST2, ZNF589, SLC2A5, RWDD1, ZNF510, RPL26, CSF1R, CATSPERE, FBXO31, TMEM232, ZNF883, PIK3C3, SCARA5, SERPINE2, PCDH15, SLC25A23, CDH12, HSBP1L1, CCBE1, FAM174B, FBXO3, PPP1R3A, DPP10, ADAT1, TNFRSF11A, RGPD6, SPMIP2, CBY1, RNF144A, ADCY1, CETN3, RAD18, GPR180, ZNF696, KLC3, CAMK1, RASA4B, RBFOX1, UNC5CL, TEX35, MBD1, DRC9, EFCAB10, CFAP54, PSIP1, ACE2, ZNF527, NDUFA5, MID1, ALPK3, TTC4, EIF2AK4, SLC30A9, LUZP1, ROPN1L, ZNF248, AEBP2, KPNA4, DLGAP1, XAB2, PAWR, CRTAC1, OSBPL1A, MICU2, TMEM222, PDGFRL, BCAP29, ZNF443, OSBPL5, MORF4L1, PPY, TPK1, ICE2, CLEC4C, MSR1, PNPLA4, MCM9, CDKL1, CDK8, SLC60A2, KCNMB4, MAD2L1, EPB41L4A, NT5DC3, POLR3H, RNF135, SVIP, TRIM11, ABCA3, ACTR3C, PRODH, SPATA7, UPB1, RERGL, ADCY3, RALYL, LRRC3, MGAT3, COX7B2, HOMER2, NDUFS4, CHRNB4, CCDC14, FBXO44, TM2D1, CCDC66, CD209, GSTM3, LRRC2, CCDC59, TPRA1, CSAG1, STON2, DCAF17, ST8SIA1, COBLL1, PDE8B, SMPD3, SESN1, XRCC4, PLEKHG7, C5orf63, RIT2, CFAP92, TRAPPC9, C1orf159, CARD9, RPS6KB1, RHOBTB3, SOX13, PIK3R3, NRXN1, TMEM267, TAFA4, ZNF670, CD2BP2, FAM135A, FYRD1, KHDC1, PON1, MTERF1, UBE2G2, MTCL3, XXYLT1, AP3D1, TMEM163, LYRM4, SLC2A3, BAALC, EYA2, C4orf33, ANKRD6, CHODL, HEMK1, ILDR2, FER, CNKSR3, INPP4B, CEP78, CD38, ZNF780B, ZNF385D, PPME1, FAM3A, FHIT, DNAJB13, IRAK4, SNX29, ZNF160, CASP8, ZNF496, PTPN5, HERC3, TRMT10A, MTO1, CTIF, CRPPA, LZTFL1, SPATA6L, ZFP64, FDX1, DHFR, LRRC38, SPESP1, NKD1, ARPC2, ANO1, WDR37, CHORDC1, VPS8, DAPP1, FLVCR1, CFAP210, TM2D3, FUT2, PDE6A, SLCO2B1, UCHL5, CLP1, C5orf58, ERCC3, TVP23A, C4orf46, ZNF286A, KATNIP, ZNF487, BANK1, COPB2, FUNDC2, ATPAF2, PATL1, GABRG3, SPIDR, TTC12, WDR12, EED, TOGARAM2, SCUBE1, MIA, CYB5R5, ZBTB35, NLRP1, PDE12, EMP2, BTN3A2, C2orf15, GRIK2, STX7, DUT, XYLT1, SCML4, ELMOD2, CCM2, TARS1, HACD4, SLC25A21, ZNF416, CPS1, CALCB, MCTP2, DCAF4L1, CDC42EP3, WASHC3, HIRA, FYB2, DLGAP4, NOTO, CAPN2, IBA57, AQR, GRAMD1B, TC2N, ATRNL1, BRD7, ZBTB8A, FDFT1, STARD5, MICAL2, DRC10, CLNS1A, CCDC90B, UFM1, ZNF561, KCNAB1, KSR2, HADHB, POLH, ZNF852, ZNF718, PCSK5, SLC5A1, SLC39A4, ERGIC3, DESI2, POLR3D, CTNNA3, ATP5IF1, RFNG, SAMD5, MEA1, PHACTR1, CCNB1IP1, PDE4D, DIAPH2, GRK5, AIG1, NREP, SIL1, LTO1, LUZP2, SGK1, NENF, EMSY, SLC35G1, SLC41A3, GCNT3, BCO1, CHCHD5, DIO2, AKTIP, ZDHHC11, CTTNBP2NL, TMEM169, TCF25, CFAP57, ZNF445, SPATA33, VPS26C, DNASE1, ZNF275, CD99L2, SH3YL1, GPR19, HHAT, SERGEF, SETMAR, SORCS1, CPD, CNBD2, TJP3, ZNF714, ADORA3, NECAP1, FBXL7, NUTM2F, CTRB1, KRABD5, TTC34, AGA, RGPD5, ZNF599, TRIM69, CDT1, FKBP7, LRP4, USP8, SUGCT, WDR41, RBM27, PBX1, PLCE1, LRRC7, SPTBN1, SYT9, NDUFS1, AP3S1, SLC14A2, PAK4, PCOLCE2, BET1L, SLC8B1, ZNF625, MTBP, DDX10, PARVA, DDHD2, ALG14, PACRGL, MYO9B, ZNF280C, NQO2, ZNF540, AP3B2, SH3TC2, ERCC6, NALCN, MED25, CBR4, DRC11, TMEM52B, INTU, ZNF578, CD226, TCF12, PARP6, CFLAR, SIKE1, FHAD1, YIPF4, DYNLL2, UBA6, SPINK8, GPC6, SLC9A1, RAB27B, LDAH, ZNF544, TBC1D20, GPRIN2, TPGS1, ETFBKMT, ZBTB25, PALLD, STAU2, XRCC1, LTB4R2, CBFB, IL23R, MLKL, ELP1, CSGALNACT1, ZFPM2, FKBP1A, CCL15, ZNF71, TM4SF18, ERVMER34-1, GALNT2, CACUL1, OTOA, TTC39B, RAB31, PAIP1, UPP1, HSD17B1, C12orf42, CAMKK1, CCDC175, VTA1, PTPRD, RMDN1, ANO4, PXYLP1, CEP43, SLC13A3, PRKAG2, MEF2B, TUBG2, ZNF699, TSEN2, POP4, DCT, NCKAP1, PRMT7, ZNF10, ZNF333, WDR3, USP16, CSGALNACT2, BORCS5, SEH1L, SF3B1, CCDC146, SRGAP3, SIN3B, MEGF8, PIH1D2, UIMC1, WDR19, ERC2, MEI4, CFAP251, SUMF2, CACNB4, ICA1L, ZNF226, TTL, CNGB3, TARBP1, ZNF678, ZNF547, CIMIP5, CACNA1E, ZNF337, AOPEP, USP47, B3GALNT2, ADK, LRRK1, ZNF614, DAAM1, PID1, DHODH, SLC46A1, LTA4H, CCDC91, NIPSNAP1, CRMP1, CDR2, VPS35L, SRP68, NEBL, C8orf34, EARS2, GLOD4, IRAK1BP1, CALHM5, TTF2, ZNF586, PPARD, FANCM, CCZ1B, FYN, JARID2, SERINC5, PKIB, B3GAT1, MYH15, ALDH1A2, TTI2, HPGD, IQANK1, PI4KA, PCNX4, HS3ST1, EHMT1, HSDL2, TLCD5, OTULINL, IRGM, ZNF559-ZNF177, TBC1D28, LSM7, TMEM154, SPNS1, MFSD1, CYB561A3, SLC39A3, AGTPBP1, CFAP20DC, COMMD10, HBS1L, PDE9A, NUBPL, NUMB, ARHGAP26, CCDC138, CDK2AP1, TENM2, ZSCAN18, GALNT14, SYCP3, ARB2A, PHACTR3, BBOF1, SIRT2, PRR5, ACO1, ZNF232, FTCDNL1, GBP2, ZFP82, NTAQ1, ANAPC11, MSH2, CFAP97, UBE2V1, ANKLE2, EIF2AK2, ARFRP1, FBXL2, ZBED1, SOSTDC1, GFM2, PMS1, PDZD7, HAUS3, DYM, TBCK, DCTN6, SORCS2, SENP7, TLDC2, GFOD2, CPSF2, ERC1, PTPRT, KCNE1, SPA17, LHFPL2, FUCA2, DNAJA3, GUF1, SLC38A8, MLLT1, KIAA1549L, SLC30A10, ACP6, GNPTAB, XKR9, SGSH, ZNF562, RBM26, XYLB, CHST6, PHEX, PHLDB1, PARVB, USP25, SLC35C1, TOR1AIP2, CYTH2, CLEC16A, HAP1, SMS, PINLYP, TRIM22, ST6GALNAC2, ITGA9, LRCH4, SLC28A3, FAM185A, MORN1, OPN3, SCLT1, RRP36, AP5M1, SULF2, ACSS3, SLC8A1, MSRA, GRAMD2B, GNL2, RUVBL2, CCDC169, KTN1, GP6, DYNC1I2, CPED1, ZNF584, PRR5L, ST7L, QTMAN, ANO10, NOS1AP, MEGF11, DCUN1D4, EIF3B, UPP2, CCDC30, PPP2CA, LRRC23, IGF2BP3, NAA11, IFI27L1, EPPIN, MTUS2, TERF2IP, ETV6, SLC9B2, CCNQ, PACS1, TTC5, PIBF1, STEAP1B, INSC, SPOCK3, OBSCN, PPP3CC, PLAAT3, PATJ, SLC22A8, NAA50, ZFP14, MIPEP, EPB42, ST3GAL1, PTCD2, SMIM12, PTGS1, CRTAP, C1orf35, CRLS1, CPNE3, NME6, TLR8, APC, VPS13B, POGLUT2, MRPL35, PLEKHM3, CFAP299, MFSD11, UGT1A8, IFT25, SPC24, CASP7, ADA, CLCN3, FN1, AMZ1, GLT8D2, C4orf36, GNB4, NTN4, SIVA1, FABP7, DLG2, ERAP1, ZFYVE28, IL1RAPL1, ZBED5, VGLL3, LGALS9, SLC5A3, TM6SF1, GATD1, TGFBR3, STING1, PTH2R, CC2D2A, CFAP69, RALGAPB, MFNG, TTC6, RIMKLB, CAV2, LYPD6, MCC, PIGN, MRPS14, ADAM28, PDE4DIP, ARPC4-TTLL3, SPART, KCNAB2, TMEM132D, HECW2, TRIM62, RBAK, SCN1A, TBC1D31, EEF1D, CNDP1, ALG6, GEMIN8, ARLN, TMEM229B, SUMF1, SP110, TMPRSS15, SMAP1, CHD2, DSCAML1, TBC1D9, MACC1, CTSH, GLCCI1, ABITRAM, NDRG1, PAXIP1, PIP4K2A, ASAH2, THRSP, IQCE, SLC35A5, CSNK2A2, TTC23, ZNF500, JPH3, TRHDE, MARCHF1, LINS1, ZNF264, KLRD1, QTRT2, CRELD2, RIOK2, CNTNAP2, SAXO2, CHRNA3, GLRA2, MYO1E, MAP2K6, TRMT5, FSTL4, CLEC2D, CEP97, TRIM35, ZNF555, C10orf143, RTL10, DR1, SKOR1, TUNAR, SETD7, CCDC171, C5orf47, CNR2, ZNF875, PLGLB1, MRPS30, MSRB3, ADARB1, SPEF2, GART, HGSNAT, HEMK2, CATSPERT, TVP23C, ARSD, DMAC2, PARP11, TPST2, HAUS2, ADPGK, HAVCR2, F8, ACTG2, PASK, EGLN3, ANKS4B, AFMID, SEC62, TALDO1, CCSER1, PLCXD1, RBMS3, MGAT4A, STK32B, RTRAF, SUPT16H, PARN, THEMIS, ZNF45, ATP2C2, PCSK6, MYO9A, MBD3, PPIL6, RSAD1, GRHL2, MTNR1A, TMEM221, UTS2B, MPHOSPH9, ZNF85, MYORG, KIAA1143, TANK, TTC39A, HDAC2, TLE4, DAW1, TBC1D5, ABI3BP, CCNG2, PRICKLE2, HLA-E, MAPK13, ACTR3B, EPOR, PRKCA, SLC36A2, CSMD1, IFT81, SV2B, PRTG, GRK7, AKR1C1, USP13, AKAP6, DHPS, MCFD2, TRABD2A, RCHY1, DNAJC8, ZNF101, TOR1AIP1, HTR4, GGACT, C21orf58, ZFAND1, LRP1B, TBC1D16, LINGO2, ZNF350, CALN1, RIMS2, RSPH10B, MIF, ABCD3, TMEM18, BRF1, DDX24, CCDC32, ZNF470, ZNF565, RASSF8, KLK2, FXYD5, NDUFV3, SHANK2, ALG10B, MMS22L, CEP85L, ACP1, CLIP4, SNTB2, ZNF783, PRKCZ, TRIM38, ZNF621, ZEB1, LMBR1L, ZCCHC4, ZNF649, PDK2, ZNF582, ANKRD11, SUMO1, USP46, RAB11FIP5, PLAC8, THSD4, SPIRE2, CENATAC, HHLA2, PKP2, TRIQK, DHRS7, CFAP97D1, KALRN, LRRFIP1, CTNNA2, HIRIP3, PSKH1, SIRT5, PILRA, TRIO, OAS3, SLCO1A2, MAGI3, FMN1, WSCD2, A2ML1, IFI27, ZBTB38, CFAP44, BACH1, ROR2, VRK3, PDE10A, ALG13, OPA3, ADAMTS17, ZNF829, TNIK, R3HDM1, MSRB2, CENPC, RARB, SCOC, DDX60L, GDAP2, MED20, ULK4, PEX26, CAND2, EVA1C, THRB, PHF3, TMOD3, NDUFA10, RBL2, FAM234B, CYB5R4, DPP6, DARS1, SLC25A24, KIF13B, IL1RAPL2, URB1, ZFR2, NUDCD1, EIF4EBP2, NOX4, PTPN18, GLIS3, PTPRS, ADSS2, TFDP2, CIDEB, ASPRV1, FPR3, NKTR, TBC1D30, CCDC122, BCAS1, NLGN4X, OVCH1, CCNK, ZNF667, CATIP, KLHL9, EPCAM, NUP93, CLEC6A, PTPRR, AGO1, CFAP221, NME4, SEC14L6, GARIN1B, ZNF24, CPNE4, MAL2, GAREM1, NUP43, SLC25A4, OR9Q1, MPPED2, USB1, HNF4G, HEATR5A, PUS1, TMEM38B, WWOX, ARHGAP28, UBAP1L, NBN, EBLN1, GPATCH11, LAMTOR3, NLN, SLC3A1, ZNF616, C10orf105, TYSND1, ATXN2, DHX8, NFATC3, AGBL5, MED17, GRM7, TRAF3IP3, HEXD, RPP30, ANKS6, SLFN13, PAAF1, DZIP3, PDXK, ARHGEF3, AFG1L, RPAP2, MMUT, NBPF3, DHCR7, TRIM49, CPA6, NDUFB5, TUSC3, SP140, CYP2U1, SSRP1, DIS3, CUL4A, ZKSCAN5, ZNF280B, TMCC1, PPIP5K2, MACF1, ZNF850, SVOPL, TACC1, CNBD1, FAM3B, RFX2, EFHC1, FBXO7, MYLK, SCRT2, DNAH11, FSAF1, MREG, TUBGCP4, SH2D4B, PRSS55, ZNF529, ZNF789, USP53, ZNF345, DPY19L4, DSCAM, THBS4, AK8, TIPE1, UMPS, STPG2, FRA10AC1, C11orf21, ANKFY1, METTL9, GCNT2, TTBK2, SMIM8, SPATA17, ZNF665, ARL17A, POLD2, MRPL46, KCNH8, AGMO, STN1, GSTO2, CX3CR1, DENND5A, LAMTOR1, CNOT1, PCLO, MRPS28, DBNDD2, SEC14L5, PSD4, GOLGA3, ZNF302, COG2, DBT, KMO, FBXO22, MSI2, LIG1, FSTL1, DEF8, EBAG9, TMBIM4, SNORC, RRP8, TYW3, INTS10, GSDME, RAD50, DISP1, NLGN1, ZNF141, ATF7IP2, MOB1B, PDCD2L, ACADSB, ARHGAP15, NAIP, RXFP1, SMARCB1, CCDC102B, PLD1, MX2, ZNF200, ROCK1, STARD7, FHIP2A, YME1L1, CD200R1, DOK5, ZNF280A, COX17, TMTC4, LONRF2, RYR3, MOBP, NABP1, ECI1, RAB6A, BTG1, COLEC10, SLC66A2, CC2D2B, ZNF343, MDH1B, LSM3, SLMAP, TSEN15, TRAPPC6B, FARP1, LIMD1, ZNF274, IFT27, PTAFR, ROBO2, THSD7B, ZNF347, NADSYN1, SOD2, ZNF19, TEAD2, METTL21A, PTK2B, TMEM165, NAGPA, MPP7, RPL22, CHRM3, PGPEP1, AASDHPPT, AASDH, KREMEN1, CA10, MMRN2, B3GALT5, PARD3B, PLEKHJ1, PIK3AP1, THADA, SYTL5, UFD1, UQCC1, ABHD2, DNAJC10, ZNF365, ISG20, FLYWCH1, ANAPC1, GCC2, EXOC6B, ACCSL, C2orf76, ZNF557, PPFIBP2, ATP8B1, MAN1A1, PCTP, CDCP1, KCNQ3, HIBCH, CDH8, SLC6A16, ZNF514, UTP23, MUC20, MBTPS1, CNDP2, PDK1, IQUB, MXRA7, ART4, VPS35, SLC5A5, CD70, SHISA9, HAUS8, FRK, MSH6, ZNF2, ELAC2, CLEC3A, OTUD7A, ZNF860, SEMA3A, GADL1, GOLGA4, PPP2R1A, CYP46A1, SLC25A53, SP3, TMEM132B, LONP2, EIPR1, DZANK1, BET1, LMCD1, CEP112, CCNC, PRIM2, DMRTC2, ADAP1, OMA1, SLC39A8, AMACR, TRIOBP, TK2, GGCT, COA1, SLC41A1, SLC39A11, AAMDC, MFAP5, ERGIC1, NTPCR, CNOT6L, PHTF2, SPRY3, DCTN5, COX15, PPP2R2C, WSCD1, HSBP1, ANXA13, ALKBH8, DIPK1B, SACK1A, ZNF124, TMEM218, CACNA2D1, TACR3, ZHX3, CDKL5, RBCK1, RAF1, ZNF517, ABCC4, PIGP, UNC13C, MED29, ARFGEF3, PCMTD2, FDXACB1, GASK1A, ETV1, GUCY1A1, UNC5D, PARL, NCAPG2, RTF2, ABCC11, KRT80, ZNRF1, SCAND1, CDH15, RAB36, RAB3GAP2, PRPF18, USP34, ABAT, KLHL7, KLHL28, ABCB9, ANAPC2, SNRNP200, ARMC2, UBXN2B, ZKSCAN8, ZNF558, ARL6, RAD52, LCP2, PXDN, BICC1, ANXA4, DNAAF4, ZNF503, EPHX4, ZKSCAN7, CRACR2A, LYSMD4, ZNF627, OXNAD1, MNAT1, TCAIM, HAUS6, ZNF418, SLC25A34, ZNF444, VRK2, BHLHE40, FAH, PLEKHA8, NID2, RAB3B, MTMR1, HOOK3, MRPL13, RNF103, AMY2B, NEB, MAD1L1, MAN2B2, CFTR, HHLA1, MTA3, TRIM4, RPAIN, FKTN, ZNF473, LNPK, UVRAG, SERF1B, ELP3, NLRP2, HBE1, ITIH5, MCTP1, PPP1R37, ELOVL5, NUCB2, NAV2, RERG, FBXW12, CD163L1, MDGA2, SMARCD1, DHX36, NOL10, ANKEF1, LPCAT1, DTWD1, ACOT13, SCHIP1, MALRD1, GPATCH2L, AKAP19, YJU2B, SNX19, TRMO, HPSE, ARSK, PEX2, GAA, UBE2V2, GRAMD1A, BDH1, PLCB1, CASP10, AHRR, GPR39, ADAMTSL1, NBEAL1, CAMTA1, TIFA, NXNL2, GPR155, NCALD, PSG8, YIPF1, EVC, MLLT10, AGO3, KCNK9, GALNT13, SPIN3, CCDC127, ZNF675, FEZ2, RNF115, DACH1, GPR158, NAALADL2, ZNF37A, PARP16, CSMD2, COA5, PRCD, COQ7, E2F5, ME3, CNIH3, SERPINB6, MTM1, UBE3C, RMP64, DHFR2, ARHGAP29, TNFSF8, HMGCL, THSD7A, ZNHIT6, ZSCAN5A, SMC1A, ITPRID1, CFAP61, PLA2G4C, P2RY8, PRKD2, MMAA, UBE2B, CLDN12, DDX56, RANBP6, TOGARAM1, MED6, POLR1D, ETFB, TBC1D17, PSMD3, FAM120C, DHRS12, ADGRA3, ARHGAP11B, IRAK3, ATP5MC3, SPDYA, RXYLT1, NDC80, SPTBN4, HSDL1, HSF2BP, ZSCAN9, CTSC, B4GALT4, EHBP1, OR51E1, MOGAT2, GRM4, BBS12, ZNF674, ANKRD42, CCDC137, CA5B, MTRF1L, BANP, PLAUR, KLF8, ENDOV, CENPK, EXOC4, NARS1, ANO7, ARHGAP6, CLCN4, PTS, RPS29, INO80C, FKBP5, RBM28, CLN8, ATP1A1, SHC4, CLEC4A, HEBP2, STK33, DLGAP5, KCMF1, TBCEL, DIP2C, RABL3, ZNF433, ZFP37, ZNF549, TACC2, ZNF280D, LRRC28, CNTN4, HNRNPH1, CYRIB, MED13, ZNF497, ZNF12, RAB42, DNAH17, NOSIP, RPUSD3, ZNF576, CNTNAP4, RAB40B, ZNF638, ICAM2, MAB21L4, GTF3C1, SYCP2L, FAM227A, ACSF3, TSPAN14, RAB18, TXNL4A, AGPAT4, RGS20, SH2D4A, PCSK9, ZNF26, FBXO36, CACNA2D3, RNH1, TASP1, MFSD12, PRELID2, TPD52L1, ADGRG2, DCC, GALNT18, PLEKHA3, METTL15, POLR3F, TBC1D7, RWDD2B, CNTN5, APEX2, TYW5, CHP2, PRDM10, ZNF229, DYNC2H1, CNNM2, MR1, TRAPPC2L, PCCA, JAM2, TOPBP1, NADK, ZNF805, PPIL1, ZNF136, MKKS, RNF152, HDAC9, FBLN7, ZNF420, NPHP1, RP9, GCOM1, TEX9, SUPT3H, SEC24B, RAPH1, NSD2
